Source: Rummagene, which extracts columns of genes from supplementary tables. Genes are given as human symbols even where the study used another organism, and not in the table's order.

Genes (7): GAPDH, ID1, JUN, KRAS, MET, SERPINE1, TESC
Column: CAC2-40-355-s001.docx-1-Gene
Caption: Supporting Information  Click here for additional data file

Genes (21): BIRC5, BRCA2, CCNB1, CD34, CDK1, CDKN2A, CDX2, E2F1, EGF, EZH2, GAL, GRP, LOX, MKI67, MMP9, NQO1, PDGFRB, SOX2, TERT, TESC, TOP2A
Column: CAC2-40-355-s001.docx-3-Gene
Caption: Supporting Information  Click here for additional data file

Paper: PMC7427307
